Paper: PMC6669923
Gene lists read by software from the paper's tables and supplementary files (Rummagene). Names were converted to human gene symbols, whatever the organism studied; row order is not kept.

Column: EMBJ-38-e101964-s003.docx-0-Gene_Symbol
Caption: secretion, retinol metabolism, and tyrosine metabolism (Appendix Fig S1). One of the candidate genes (**Table EV1**)  Table EV1  Click here for additional data file
Genes (17): SLC27A5, PCK1, FGF10, GLYATL1, GSTZ1, IAPP, GLYAT, FABP5, SHB, PDGFRA, ACADL, ACSM2B, REPS2, PDX1, SULT1B1, NEUROD1, FABP7
